Gene lists read by software from the paper's tables and supplementary files (Rummagene). Names were converted to human gene symbols, whatever the organism studied; row order is not kept.

Genes (6): BRD4 BRD9 BTK MDM2 SMARCA2 STAT3
Column: cells-13-00578.nxml-Table_1-Protein_Target

Paper: PMC11011670
